Paper: PMC9153846
Source: Rummagene, which extracts columns of genes from supplementary tables. Genes are given as human symbols even where the study used another organism, and not in the table's order.

Column: JDI-13-1011.nxml--Case
Caption: questionnaire to physicians (diabetologists and non‐diabetologists) registered with the Miyazaki Medical Association in July **2**  Contents of question CC1C2C3C4C5C6
Genes (5): C3, C6, C5, C2, C4A
